Paper: PMC4842279
Gene lists read by software from the paper's tables and supplementary files (Rummagene). Names were converted to human gene symbols, whatever the organism studied; row order is not kept.

Column: 12711_2016_216_MOESM5_ESM.xls-Sheet1-Unnamed_1
Genes (31): POLA2 ELP4 EBF1 TENM2 GOT1 GUCY1A1 GSG1L VAT1L NSG1 NTM IRAG1 XYLT1 APBB2 GTF3C1 HCN1 CUBN WWOX FRAS1 ZNF618 MYO7A PCDH7 CCDC171 RPS6KA4 RBM20 AVEN ADAMTS18 AKAP6 CAPN1 CUX2 TMEM132B GALNTL6

Column: 12711_2016_216_MOESM8_ESM.xls-TS6-Table_S6_Description_of_the_23_common_genes_across_the_Brazilian_Australian_and_French_datasets
Genes (23): SNX29 PTPRG MCC CDH13 SLCO3A1 CARMIL1 ARHGAP18 GPC6 ANKH NOS1AP SLC39A11 SEMA3E AKAP6 FGF12 PRKN SOX5 SLC9A9 SAMD12 RBM20 TNS1 ALG14 MYO10 MYO7A

Column: 12711_2016_216_MOESM9_ESM.xls-TableS7-Unnamed_4
Genes (9): MEX3C RFC3 RPL6 DUSP22 RNF138 ADARB1 HNRNPC PARP1 CBFB

Column: 12711_2016_216_MOESM7_ESM.xls-TS5-Table_S5_List_of_80_common_genes_reported_as_co-associated_with_intramuscular_fat_deposition_in_Australian_beef_cattle
Genes (84): NOS1AP PTPRM ZNF423 SEMA3E TNS1 CUX2 ATP2B2 KCNK10 GPC6 FTO EXOC4 MAD1L1 SLCO3A1 PRKG1 NTM FHIT LARGE1 ELP4 SPAG17 THSD7B CTNNA2 CRB1 BMPER MAPT DPP6 PTPRK LIPC MYO1E SMYD3 KCNH5 IRAG1 MYO10 SDK1 ATP2A3 SMOC1 UNC5D GPC5 RBMS3 FAT3 GRM7 TLN2 MBNL1 WDR72 SNX29 TNNI3K PRKN RAB4A AKAP6 PLXDC2 RGS5 NUP214 NAALAD2 MCC HIP1 RNF220 PBX1 MAN2A1 KCNB2 COL11A1 SAMD12 SLC39A11 WWOX ALG14 ARHGAP18 ANKH GADL1 FOXN3 ASIC2 FBN1 PLCB1 SLC9A9 SQOR RBM20 VAT1L RORA NRXN3 TAFA4 TAFA1 MYO7A FGF12 CDH13 SOX5 CARMIL1 PTPRG

Column: 12711_2016_216_MOESM6_ESM.xls-TS4-Table_S4_List_of_60_common_genes_reported_associated_with_WBSF_in_Brazilian_Nelore_beef_cattle
Genes (60): LAMC1 PKHD1 AVEN CUBN APBB2 ABCA12 MYO7A KCNJ3 ZNF618 AKAP6 PLA2R1 NOS1AP LRP4 ALG14 SAMD12 HS3ST5 SLCO3A1 SLC9A9 CARMIL1 MCC HCN1 TAPT1 DDR2 PAPSS1 PTPRG RAB11FIP5 FHOD3 SIM1 MSI2 ANKH MYO10 GPC6 SEC24D SEMA3E HIVEP3 NLRC5 SLC39A11 CAPN1 ARHGAP18 TRPM3 TTC8 TNS1 GALNTL6 SYNPR KCND2 MYT1 VAV3 TBX15 PRKN SOX5 EBF1 SNX29 ZMAT4 CDH13 GCLC FGF12 RBM20 ATP8B4 LRBA GOT1
